Paper: PMC12495096
Source: Rummagene, which extracts columns of genes from supplementary tables. Genes are given as human symbols even where the study used another organism, and not in the table's order.

Column: BLOODA_ADV-2024-015790-mmc2.xlsx-ST7_Gold_standard-ST7_Gold_standard_coagulation_genes_with_associations_with_Venous_Thromboembolism
Genes (30): F10, F13A1, F13B, F2, F2R, F3, F5, F7, F8, F9, FGA, FGB, FGG, GGCX, KNG1, LMAN1, MCFD2, PLAT, PLAU, PLG, PROC, PROS1, PROZ, SERPINC1, SERPIND1, SERPINE1, SERPINF2, TFPI, THBD, VKORC1

Column: BLOODA_ADV-2024-015790-mmc2.xlsx-ST8_sgRNA-ST8_Efficient_single_guide_RNAs_sgRNA_for_CRISPR_Cas9_mediated_genome_editing
Genes (5): PLCG2, RASIP1, STAB2, TC2N, TSPAN15

Column: BLOODA_ADV-2024-015790-mmc2.xlsx-ST10_Top_loci-Unnamed_6
Genes (35): ABO, ALDH2, ARHGAP4, BCOR, DHRS3, EPHA3, F11, F2, F5, F7, F9, FADS1, FGG, FUNDC2, GRK5, HIC1, HLA-B, HOXB2, LRRC55, MAPKAPK2, PLCG2, PLEK, PROC, PROCR, PROS1, RASIP1, SCARA5, SCGN, SERPINE2, SLC44A2, STAB2, TC2N, TSPAN15, VWF, ZFPM2

Column: BLOODA_ADV-2024-015790-mmc2.xlsx-ST10_Top_loci-Unnamed_44
Genes (22): ABO, CUX2, F11, F2, F5, F7, FADS1, FGG, GRK5, HIC1, MAMSTR, PLCG2, PLEK, PROC, SCARA5, SERPINE2, SLC44A2, STAB2, TC2N, TSPAN15, VWF, ZFPM2

Column: BLOODA_ADV-2024-015790-mmc2.xlsx-ST10_Top_loci-Unnamed_50
Genes (8): F10, F2, HIC1, PLCG2, PROCR, PROS1, RASIP1, VWF

Column: BLOODA_ADV-2024-015790-mmc2.xlsx-ST10_Top_loci-Unnamed_51
Genes (17): CLU, F11, F2, FADS2, HSP90B1, PLCG2, PLEK, PROC, PROCR, PROS1, SERPINE2, SERPINF2, SERPING1, SURF1, THBD, VWF, ZFPM2

Column: BLOODA_ADV-2024-015790-mmc2.xlsx-ST10_Top_loci-Unnamed_53
Genes (33): ATP1B1, ATXN3, CARMIL1, CLU, CREB5, DHRS3, EIF3A, F10, F11, F2, FADS2, FGA, HK1, HSP90B1, HSPA1A, ICAM1, MAPKAPK2, NFE2L1, PGR, PLCG2, PLEK, PPP1R15A, PROC, PROCR, PROS1, SERPINE2, SERPINF2, SERPING1, SH2B3, SURF1, THBD, VWF, ZFPM2

Column: BLOODA_ADV-2024-015790-mmc2.xlsx-ST10_Top_loci-Unnamed_56
Genes (6): CREB3L1, FGA, PLEK, PROS1, SLC44A2, STAB2

Column: BLOODA_ADV-2024-015790-mmc2.xlsx-ST10_Top_loci-Unnamed_66
Genes (15): ABO, CPA4, F11, F2, F5, GSS, KLKB1, LILRB5, LRP4, PLCG2, PLEK, PROC, PROS1, SCARA5, TFPI

Column: BLOODA_ADV-2024-015790-mmc2.xlsx-ST10_Top_loci-Unnamed_78
Genes (29): ABO, ALDH2, ARHGAP42, EPHA3, F11, F2, F5, FADS1, FGG, GRK5, HIC1, HLA-B, HOXB2, MAPKAPK2, PLCG2, PLEK, PROC, PROCR, PROS1, RASIP1, SCARA5, SCGN, SERPINE2, SLC44A2, STAB2, TC2N, TSPAN15, VWF, ZFPM2

Column: BLOODA_ADV-2024-015790-mmc2.xlsx-ST10_Top_loci-Unnamed_79
Genes (6): FADS2, LRP4, MAMSTR, MICA, SRR, SURF4

Column: BLOODA_ADV-2024-015790-mmc2.xlsx-ST15_GO_Molecular_Function-Unnamed_6
Genes (19): ABO, ALDH2, BCOR, DHRS3, EPHA3, F2, HIC1, HOXB2, LRRC55, MAPKAPK2, PLCG2, PLEK, PROS1, RASIP1, SERPINE2, SLC44A2, STAB2, VWF, ZFPM2
